Gene lists read by software from the paper's tables and supplementary files (Rummagene). Names were converted to human gene symbols, whatever the organism studied; row order is not kept.

Genes (9): EGFR, TMPRSS2, DPP4, BST2, CD209, S100A11, PPID, NPM1, TMPRSS13
Column: fmicb-12-762358.nxml--Unnamed_1
Caption: these, we summarize the major functions of PEDV viral proteins and host factors in **Table 1**  Host factors and viral proteins involved in PEDV infectionHeparan sulfatepAPNSialic acidEGFRDC-SIGNDPP4TMPRSS2MSPLOccludinIntegrinhnRNPA1NPM1BST2eIF3LPPIDS100A11

Paper: PMC8688245
